Paper: PMC12143041
Gene lists read by software from the paper's tables and supplementary files (Rummagene). Names were converted to human gene symbols, whatever the organism studied; row order is not kept.

Column: 12864_2025_11751_MOESM2_ESM.xlsx-Table_S2-Unnamed_1
Genes (19): MMP1, MMP10, MMP11, MMP13, MMP14, MMP15, MMP16, MMP17, MMP19, MMP2, MMP20, MMP23B, MMP24, MMP25, MMP27, MMP28, MMP3, MMP8, MMP9

Column: 12864_2025_11751_MOESM2_ESM.xlsx-Table_S5-Table_S5_Association_analysis_between_rate_of_gene_evolution_and_maximum_diving_depth; 12864_2025_11751_MOESM2_ESM.xlsx-Table_S9-Table_S9_Association_analysis_between_rate_of_gene_evolution_and_maximum_diving_time
Genes (16): MMP10, MMP11, MMP13, MMP14, MMP15, MMP16, MMP17, MMP19, MMP2, MMP20, MMP23B, MMP24, MMP25, MMP8, MMP9, PGLS
